Paper: PMC12715488
Gene lists read by software from the paper's tables and supplementary files (Rummagene). Names were converted to human gene symbols, whatever the organism studied; row order is not kept.

Column: STM-17-5-01.nxml-T_a_b_l_e_2-Gene; STM-17-5-01.nxml-T_a_b_l_e_3-Gene
Genes (9): LMNB1, CDKN1A, CCL2, HMGB2, CDKN2A, CXCL8, MMP3, IL6, IL1B

Column: STM-17-5-01.nxml-T_a_b_l_e_4-Gene
Genes (290): PHLDA2, MIEN1, NPPB, SLC2A6, IL7R, ZFPM2, DDRGK1, ZNF232, HES4, IGHMBP2, RSAD2, SRD5A1, ARHGEF10L, ANKRD9, MARK1, ABCA6, PTGR3, FAM169A, HDAC5, CTSK, MYOG, GPC4, CKB, IFI16, ADRA2C, SPRYD3, CD247, DUSP15, MSRB1, AMMECR1, NUDT21, TMEM176B, LEPR, RAI2, ZCCHC8, CASQ1, SHC4, FAM181B, FAM89A, ISG20, BRSK2, GIPR, RGS19, CLDN5, ZNF99, TMEM54, AKAP6, BCAP31, WFDC1, CACNA2D3, HEATR6, GART, PHOSPHO1, LYL1, CUEDC1, IGFBP2, GPAT2, C3orf70, SRPX, HOXC13, GBX2, LONRF2, NKX2-2, ABCA12, LAIR1, CARMIL2, EHD1, CRIP1, SOX18, EGFL7, SYNGR2, SORT1, CCDC158, MYH14, CYP19A1, SLC30A3, PPFIA3, TMEM191B, DPYD, ARHGEF3, CNTNAP3B, LZTS2, SEPTIN5, PSEN2, MUC5AC, ARHGEF16, HEY2, GDF10, ENDOD1, RMDN3, ZNF469, MGAT5, DNAH5, CACNA1S, DENND2A, PSIP1, WNK2, LGMN, RASL11A, DMPK, FOLR3, TMEM109, PTH1R, FUT8, B4GALT5, FEZ2, PREB, ZSWIM5, CMPK2, EHBP1L1, MISFA, IGFBP3, DYSF, USP28, HDAC11, SERAC1, CNTN1, TMEM156, CXCL9, HSPB3, TWIST2, LASP1, DGKG, LRP2, SLFN14, TPST2, HS6ST1, TNMD, MAP2K3, KIF1C, CALM1, GNAO1, NPTN, TRIM72, FAM219A, ROGDI, PDZD4, GP1BB, EPHA3, LHX4, CSF3, FMNL2, LTK, PDE1B, PLXDC1, INPP5A, GPR83, CYB5R1, CDH8, XIRP1, KNDC1, KCNB1, CARD8, ADORA2B, ZFP42, BLCAP, ADCY2, RARRES1, MICA, LGALS9, CMTR2, CSPG5, HEYL, C3, ITGAL, LHX9, TMEM116, KLHL34, LYSMD2, SELENOS, IDO1, SYN2, SIX2, DNAJC6, TGFA, CCDC3, CASP4, CELF6, CDH15, FGF2, ADAP1, HOXC12, EDN1, ARMCX3, PCSK1N, CRYAB, CX3CL1, TMOD1, NOG, ADCY1, ALKAL1, CRTAC1, MYOD1, NOTCH3, RASGRP2, GPRC5C, TMEM63C, L1CAM, CDK14, RHOC, KRTAP7-1, NPTX1, GLT8D2, SEMA5A, WIPF3, APCDD1, TMEM151A, SHD, IRAG1, ITIH5, SLC15A5, FOLR1, TBXA2R, SH2D4A, HEY1, RTN1, SIM2, FGFR3, GIPC3, ABO, NPTXR, SHANK2, PITPNM1, HES6, KCNK15, LRRFIP2, DNAH10, HSPB1, ACAN, CTNNB1, CELSR1, RYR1, FAM162B, RNASEK, CSPG4, ENPEP, SNX11, RHOBTB3, RAD21, S100PBP, IRAK1BP1, PLSCR1, TPD52, TRIM67, KL, NAP1L2, ZNF728, NAPA, SLC27A4, SLC37A1, SLC51B, RHBDD2, LRRC3, GPR27, NOTCH4, SLC16A14, ITGB1BP2, QPRT, PPP2R1A, BDH2, DUSP26, LDLRAP1, SLC24A3, GCGR, SRRM3, SORBS1, SERPINA12, SCN5A, SACK1H, EMP3, JPH2, PTPRE, RAVER2, ST8SIA2, ESR1, TUBB2A, MAPRE3, SNTA1, DIRAS1, GSN, PPP2CB, SEC14L1, USP6, CGREF1, TSPAN15, PTPN3, ADRA1B, IRS2, DAB2IP, RUNX1T1
